Source: Rummagene, which extracts columns of genes from supplementary tables. Genes are given as human symbols even where the study used another organism, and not in the table's order.

Genes (16): CBLN2, CNR1, FBXL7, HTR2C, LRRK1, PALMD, PDGFD, POSTN, PROX1, RELN, SEMA3E, SLC22A10, SLC9A9, SOX6, THEMIS, ZFHX3
Column: v1.xml-Table_1-Marker_gene_1

Genes (14): ABTB3, ADAMTSL1, CBLN2, CHST9, CNGB1, COBLL1, DDR2, KIF26B, KIT, PCSK5, PLCH1, TESPA1, TMEM132C, TRPC3
Column: v1.xml-Table_1-Marker_gene_2

Genes (15): ABTB3, CA8, CXCL14, EGFR, FBXL7, GRM8, MEIS2, MYO5B, NWD2, OTOGL, RYR3, SEMA3D, SLC38A11, STXBP6, VAV3
Column: v1.xml-Table_1-Marker_gene_3

Genes (13): ADAMTSL1, ADRA1A, ALK, ARHGAP10, EYA4, GRIK3, HS3ST2, MAMDC2, SAMD3, SEMA3A, SORCS2, TESPA1, TMEM132C
Column: v1.xml-Table_1-Marker_gene_4

Paper: PMC12312735
